Paper: PMC7503764
Gene lists read by software from the paper's tables and supplementary files (Rummagene). Names were converted to human gene symbols, whatever the organism studied; row order is not kept.

Column: ijms-21-06289-s001.xlsx-Table_S6-Unnamed_10
Caption: Click here for additional data file
Genes (716): ABHD11 ABHD14B ACAA2 ACAD9 ACADS ACADVL ACAT1 ACBD3 ACIN1 ACO1 ACO2 ACOT9 ACTA1 ACTB ACTBL2 ACTC1 ACTN2 ACTN4 ACTR2 ACTR3 ACY1 AGTRAP AHCY AHSA1 AHSG AK1 AK2 AK3 AKAP9 AKR1A1 AKR1B10 AKR1C1 AKR1C4 AKR7A2 ALB ALDH1A1 ALDH2 ALDH6A1 ALDH9A1 ALDOA ALDOC ALOX5 ALYREF AMBP ANXA1 ANXA11 ANXA2 ANXA3 ANXA4 ANXA5 ANXA6 ANXA7 APCS APEH APEX1 APMAP APOA1 APOE APOH APRT ARF3 ARF4 ARG2 ARHGAP1 ARHGDIA ARPC1B ARPC3 ARPC4 ASAH1 ASPN ATIC ATP5F1A ATP5F1B ATP5F1C ATP5MF ATP5PD ATP5PF ATP5PO ATP6V1G1 BANF1 BGN BKGD BLOC1S3 BLVRB C1QBP C2orf80 C3 C4A C4B CA1 CALD1 CALM1 CALR CAND1 CANX CAP1 CAPG CAPN1 CAPN2 CAPNS1 CAPS CAPZA1 CAPZB CASP8AP2 CASQ1 CAST CAT CBR1 CBX3 CCT4 CCT7 CCT8 CD44 CDKN2AIP CEP76 CER1 CES1 CFAP206 CFL1 CKB CKM CLIC1 CLIC3 CLIC6 CLTA CLTC CLU CNDP2 CNN3 COL12A1 COL14A1 COL18A1 COL1A1 COL1A2 COL6A1 COL6A2 COL6A3 COPE CORO1A COX6A1 COX6B1 COX6C COXFA4 CPE CRABP1 CRABP2 CRADD CRIP1 CRIP2 CRYAB CRYL1 CRYZ CS CSRP1 CST3 CSTB CTNND1 CTSB CTSC CTSD CTSG CTSZ CUTA CYB5A CYB5B CYB5R1 CYB5R3 DAAM2 DBI DCTPP1 DDT DDX17 DDX39B DDX5 DECR1 DHX9 DIABLO DLST DMXL2 DNAH6 DNAJB9 DNASE2 DPP3 DPP4 DPP7 DPT DPYSL2 DPYSL3 DSTN DYNC1I2 ECH1 ECHS1 ECI1 ECM1 EDF1 EEF1A1 EEF1G EEF2 EFHD2 EIF3C EIF3D EIF3L EIF4A1 EIF4A3 EIF4H EIF5A ELAVL1 EMILIN1 EML2 EML4 ENO1 ENO2 ENO3 EPHX1 ERGIC1 ERP44 ESD ETFB ETHE1 EWSR1 EXOC6 EZR F13A1 FABP5 FBLN1 FBLN2 FBN1 FBP1 FDPS FGA FGB FGG FHL1 FKBP1A FKBP3 FLNA FN1 FSCN1 FTH1 FTL G6PD GANAB GAPDH GAR1 GARS1 GDI2 GLS GLUD1 GNAS GNB2 GNG12 GNS GOLGA6L7 GOT2 GPI GPX1 GPX3 GSN GSTM3 GSTP1 GSTT1 GUSB H1-2 H2AC12 H2AZ2 H2BC11 H2BC12 H3-3A H4C1 HADHB HBA1 HBB HBD HBG2 HCLS1 HDAC1 HEBP1 HEBP2 HEXA HEXB HIBADH HINT1 HINT2 HK1 HLA-A HLA-B HLA-DPA1 HLA-DRA HLA-DRB1 HLA-DRB5 HMGB1 HNRNPA1 HNRNPA2B1 HNRNPA3 HNRNPAB HNRNPC HNRNPD HNRNPDL HNRNPF HNRNPH1 HNRNPH2 HNRNPH3 HNRNPK HNRNPL HNRNPM HNRNPR HNRNPU HNRNPUL2 HP HP1BP3 HPX HRG HSD17B10 HSP90AA1 HSP90AB1 HSP90B1 HSPA1A HSPA5 HSPA8 HSPA9 HSPB1 HSPD1 HSPE1 HSPG2 HUWE1 IARS2 IDH1 IDH2 IDH3B IL4I1 ILF2 ILF3 IQGAP1 ISLR ITGB2 ITIH4 JCHAIN KCTD12 KRT1 KRT10 KRT16 KRT18 KRT19 KRT7 KRT8 KRT9 LAMA2 LAMA5 LAMB1 LAMC1 LAMP2 LAP3 LCP1 LDB3 LDHA LDHB LGALS1 LGALS3 LGALS3BP LMNA LRRC9 LSM2 LTF LUM MAGOH MAOA MAPK1 MAPRE1 MAT2A MATK MATR3 MB MCCC2 MDH1 MDH2 MESD MFAP5 MGST3 MIF MPO MSN MTA2 MTCH2 MTPN MYDGF MYH4 MYH9 MYL1 MYL11 MYL12B MYL3 MYL6 MYL9 MYO6 MZB1 NAGK NANS NAPRT NARS1 NDUFS3 NHERF1 NIBAN2 NID1 NID2 NME1 NONO NPEPPS NQO1 NUCB1 NUCKS1 NUCLEOLIN NUDT21 NUFIP1 NUTF2 OGDH OGFR OGN ORM1 ORM2 OSBPL7 P4HB PA2G4 PAFAH1B2 PARK7 PC PCBD1 PCBP1 PCBP2 PCCA PCDHGA1 PCK2 PCNA PCSK2 PCYOX1 PDCD6 PDCD6IP PDHB PDIA3 PDIA4 PDIA6 PDLIM5 PDS5A PEBP1 PFN1 PGAM1 PGD PGK1 PGLS PGM1 PGRMC1 PGRMC2 PHB1 PHB2 PHGDH PKM PLBD2 PLG PLGRKT PLIN3 PLS3 PML PNP PNPO POSTN POTEE PPIA PPIB PPP1CC PPP2CB PPP2R1A PRDX1 PRDX2 PRDX3 PRDX4 PRDX5 PRDX6 PRELP PRKCSH PROS1 PRPF3 PSAP PSMA1 PSMA2 PSMA6 PSMA7 PSMB10 PSMB7 PSMB8 PSMC2 PSMC3 PSMC4 PSMD8 PSME1 PSME2 PTBP1 PTMS PUF60 PURA PYGB PYGM RAB10 RAB14 RAB18 RAB1A RAB3D RAB5C RAB7A RAC2 RACK1 RAD23B RALY RAN RANBP6 RAP1B RBM25 RBM8A RBMXL1 RNH1 RNPEP RPL10 RPL10A RPL13 RPL15 RPL17 RPL18 RPL19 RPL23 RPL23A RPL24 RPL27 RPL3 RPL35 RPL35A RPL38 RPL4 RPL6 RPL7 RPL7A RPL9 RPLP0 RPLP1 RPLP2 RPN1 RPS10 RPS11 RPS12 RPS14 RPS15A RPS16 RPS17 RPS18 RPS19 RPS2 RPS21 RPS24 RPS25 RPS27A RPS28 RPS3 RPS3A RPS4X RPS5 RPS6 RPS8 RPS9 RPSA RRAS RRBP1 RTCB S100A1 S100A11 S100A13 S100A4 S100A6 S100A8 S100A9 SAMHD1 SARS1 SARS2 SCARB2 SCRN2 SDHA SDHB SDHC SEC23A SEC61B SELENBP1 SEPTIN9 SERBP1 SERPINA1 SERPINA3 SERPINB1 SERPINB6 SERPINC1 SET SFN SFPQ SGTA SH3BGRL SH3BGRL3 SHMT2 SKP1 SLC25A11 SLC25A13 SLC25A3 SLC25A4 SLC25A6 SLC4A1 SMC3 SND1 SNRPB SNRPD3 SNRPE SNRPF SOD2 SOD3 SORD SP3 SQOR SRCAP SRI SRM SRP14 SRRT SRSF1 SRSF3 SRSF9 SSB SSBP1 SSR4 ST13 SUB1 SUCLG2 TAGLN TAGLN2 TALDO1 TARDBP TCP1 TF TFAM TFG TG TGFBI TGM2 THBS1 THYN1 TIMM10 TINAGL1 TKT TMT1A TNC TNNC1 TNNC2 TNNI2 TNNT1 TNPO1 TOMM70 TPI1 TPM4 TPO TPP1 TPSAB1 TPT1 TRA2B TRIM28 TST TTR TUBA1A TUBA1B TUBA4A TUBB TUBB4B TUFM TWF2 TXN TXNDC17 TXNDC5 TXNL1 TYMP U2AF2 UBA1 UBA2 UBE2K UBXN1 UCHL1 UFM1 UGDH UNC45A UQCRB UQCRC1 UQCRC2 UQCRH USP5 VARS1 VASP VAT1 VCAN VCL VCP VDAC1 VIM VPS29 VPS35 VTN VWA1 WARS1 WDR1 XRCC6 YWHAB YWHAE YWHAG YWHAH YWHAQ YWHAZ ZFP36L2 ZNF596

Column: ijms-21-06289-s001.xlsx-Table_S7-Unnamed_10
Caption: Click here for additional data file
Genes (909): AARS1 ABHD10 ABHD11 ABHD14B ACAA2 ACADVL ACAT1 ACBD3 ACIN1 ACO1 ACO2 ACOT1 ACOT9 ACSF2 ACSF3 ACSL1 ACSS3 ACTA2 ACTB ACTC1 ACTL6A ACTN4 ACTR2 ACTR3 ACY1 ADAR AFG3L2 AGK AGRN AHCY AHCYL2 AHSA1 AIFM1 AIMP1 AK1 AK2 AK3 AKR1A1 AKR1B1 AKR7A2 AKR7A3 AKT2 ALB ALDH18A1 ALDH1A1 ALDH1B1 ALDH2 ALDH7A1 ALDH9A1 ALDOA ALDOC ALYREF ANKRD50 ANXA2 ANXA3 ANXA4 ANXA5 ANXA6 ANXA7 AOC1 AP3D1 AP3S1 APEH APEX1 APMAP APOA1 APOE APOH APRT ARCN1 ARF3 ARF4 ARG2 ARHGDIA ARMC1 ARMCX1 ARPC3 ARSA ASAH1 ASPSCR1 ATIC ATP1A1 ATP1B1 ATP5F1A ATP5F1B ATP5F1C ATP5MF ATP5MK ATP5PB ATP5PD ATP5PF ATP5PO ATP6V0A1 ATP6V1A ATP6V1B2 ATP6V1G1 AZGP1 BANF1 BCAM BCAT2 BCKDHA BCKDHB BDH1 BGN BLMH BLOC1S3 BLVRB BPIFB2 BSPRY BUB3 BYSL C1QBP C3 C4B CA1 CACNA2D2 CALCA CALD1 CALM1 CALML3 CALR CALU CAND1 CANX CAPG CAPN1 CAPN2 CAPNS1 CAPZA2 CAPZB CARS2 CAT CBR3 CCDC154 CCT2 CCT3 CCT4 CCT5 CCT6A CCT8 CD9 CDC42 CDK4 CEACAM5 CEL CFL1 CHCHD3 CHGA CHGB CHLSN CIRBP CISD1 CKB CLIC1 CLIC6 CLPP CLTA CLTC CLU CLYBL CMPK1 CNDP2 CNN3 CNPY2 COA6 COASY COL4A1 COL4A2 COL6A1 COL6A2 COL6A3 COMTD1 COPE COPS2 COPS8 COQ8B COQ9 COX4I1 COX5A COX5B COX6A1 COX6B1 COX6C COXFA4 CP CPE CPNE1 CPSF6 CPT2 CRIP1 CRIP2 CRK CRKL CRTAC1 CRYAB CRYL1 CRYZ CS CSE1L CST3 CSTB CTBP2 CTNNB1 CTNND1 CTSB CTSD CTSZ CUTA CWF19L2 CYB5A CYB5B CYB5R3 CYC1 CYCS DBI DCXR DDB1 DDT DDX17 DDX39B DDX5 DECR1 DHTKD1 DHX15 DHX9 DIABLO DLAT DLST DNAH6 DNAJB1 DNAJB9 DNPH1 DPP7 DPT DPYSL2 DPYSL3 DSTN DTYMK DUT DYNLRB1 ECH1 ECHDC3 ECHS1 ECI1 EDF1 EEF1G EEF2 EFHD2 EFTUD2 EHD4 EIF2S1 EIF3C EIF3E EIF3F EIF3L EIF4A1 EIF4A2 EIF4H EIF5A EIF6 ELAC2 ELAVL1 ELOC EMILIN1 EML2 ENO1 ENO2 EPHX1 EPHX2 EPM2AIP1 ERGIC1 ERO1A ERP44 ESD ESYT1 ETF1 ETFA ETFB ETFDH ETFRF1 ETHE1 EWSR1 EZR F9 FABP5 FAM120A FARSA FBL FBN1 FDPS FDXR FGA FGB FGG FH FHIT FIS1 FKBP1A FKBP2 FKBP3 FKBP4 FLAD1 FLNA FLNB FN1 FREM2 FSCN1 FTH1 FTL FUS G6PD GAA GADD45GIP1 GANAB GAP43 GAPDH GAR1 GARS1 GATM GCDH GDI1 GDI2 GFM1 GFM2 GLDC GLUD1 GMPPA GNAI2 GNAO1 GNAS GNB2 GNG12 GNG4 GNPDA1 GOLGA6L7 GOLM1 GOT1 GOT2 GPI GPX1 GPX3 GPX4 GRHPR GRP GSN GSTK1 GSTM3 GSTP1 GSTT1 GTF2I GUSB H1-0 H1-2 H2AC12 H2AC6 H2AZ2 H2BC11 H2BC12 HADHA HADHB HBA1 HBB HBD HDGF HDGFL3 HDHD3 HEBP1 HEBP2 HEXB HIBADH HINT1 HINT2 HK1 HLA-DPB1 HMGB1 HNRNPA0 HNRNPA1 HNRNPA2B1 HNRNPA3 HNRNPAB HNRNPC HNRNPD HNRNPF HNRNPH1 HNRNPH2 HNRNPH3 HNRNPK HNRNPL HNRNPM HNRNPR HNRNPU HNRNPUL1 HNRNPUL2 HP1BP3 HPX HRG HSD17B10 HSD17B4 HSP90AA1 HSP90AB1 HSP90B1 HSPA1A HSPA4 HSPA5 HSPA8 HSPA9 HSPB1 HSPD1 HSPE1 HSPG2 HSPH1 HUWE1 IAH1 IBA57 IDH1 IDH2 IDH3A IDH3B IDH3G IDI1 ILF2 ILF3 IMMT INA IPO5 IQGAP1 IQSEC2 ISOC2 ITIH4 IYD KARS1 KHSRP KIF13B KPNB1 KRT18 KRT19 KRT7 KRT8 LAMA5 LAMB1 LAMB2 LAMC1 LCP1 LDHA LDHB LETM1 LGALS1 LGALS3BP LGMN LMAN2 LMNA LOC102724023 LONP1 LPL LRPAP1 LRPPRC LTA4H LUC7L2 LUM LYPLAL1 LYRM7 MACROH2A1 MAGED2 MAOA MAP1B MAPK3 MAT2A MAT2B MATN2 MATR3 MCCC1 MCCC2 MDH1 MDH2 ME2 MECR MESD MFAP4 MFAP5 MGST3 MICOS13 MIEF1 MIEN1 MKI67 MLEC MMAB MMP24OS MPST MRPL19 MRPL22 MRPL32 MRPL38 MRPL4 MRPL40 MRPL44 MRPL47 MRPL49 MRPL53 MRPL55 MRPL58 MRPL9 MRPS17 MRPS18B MRPS2 MRPS21 MRPS22 MRPS26 MRPS28 MRPS31 MRPS33 MRPS34 MRPS5 MRPS7 MRPS9 MSI2 MSN MT-CO2 MTA2 MTCH1 MTCH2 MTHFD1 MTIF3 MTX1 MYH9 MYL12B MYL6 MYL9 NAAA NADK2 NAE1 NAMPT NANS NAP1L1 NAPA NARS1 NAXE NDRG1 NDUFAB1 NDUFAF3 NDUFS3 NDUFS8 NFS1 NHERF1 NHP2 NID1 NID2 NIPSNAP1 NIPSNAP2 NIPSNAP3A NIT2 NME1 NME2 NME6 NNT NOL3 NONO NOP56 NPEPPS NPM1 NPTN NR5A1 NSUN2 NT5C NUCB2 NUCKS1 NUCLEOLIN NUDT21 OAT OGDH OGFR OGN ORM1 ORM2 OTUB1 OXCT1 P4HB PA2G4 PAFAH1B2 PAICS PAM PC PCBD1 PCBD2 PCBP1 PCCA PCCB PCK2 PCNA PCSK1 PCSK1N PCYOX1 PCYT1A PDCD4 PDCD6 PDHB PDIA3 PDIA4 PDIA6 PDLIM1 PDXK PEBP1 PEF1 PELP1 PFAS PFKFB2 PFN1 PGAM1 PGK1 PGLS PGM1 PGRMC1 PHB1 PHB2 PHGDH PHPT1 PIP4K2C PKM PLG PLTP PML POSTN POTEE PPIA PPIB PPIF PPP1CB PPP2CB PPP2R1A PPT1 PRDX1 PRDX2 PRDX3 PRDX4 PRDX5 PRDX6 PRKACB PRKAR1A PRKCSH PRKDC PRMT1 PRPF19 PRPF8 PRPS1 PRRC1 PSAP PSD2 PSMA1 PSMA2 PSMA6 PSMA7 PSMB7 PSMC3 PSMD3 PSMD8 PSME1 PSME2 PSMF1 PSPC1 PTBP1 PTGES2 PTGR3 PTMA PTMS PTPA PTPN5 PURA PURB PXDNL PYGB QSOX1 RAB10 RAB14 RAB21 RAB2A RAB35 RAB5C RAB7A RAC3 RACK1 RAN RAP1B RBM25 RBM3 RBM8A RBMXL1 RBP1 RDH13 RIOX2 RO60 RPA3 RPL10A RPL13 RPL15 RPL18 RPL24 RPL27 RPL31 RPL35 RPL4 RPL6 RPL7 RPLP0 RPLP1 RPS10 RPS14 RPS15A RPS16 RPS18 RPS19 RPS2 RPS24 RPS25 RPS28 RPS3 RPS3A RPS6 RPS7 RPS8 RPS9 RPSA RTN4 RTRAF RUVBL2 S100A1 S100A11 S100A4 S100A6 S100A9 SAE1 SAMHD1 SARS1 SARS2 SART3 SCG2 SCG3 SCG5 SCGN SDHA SDHAF4 SDHB SDHC SEC24C SELENBP1 SEMA3E SEPTIN2 SEPTIN9 SERBP1 SERPINA1 SERPINA3 SERPINB1 SERPINB6 SERPINC1 SET SFPQ SFXN3 SFXN4 SGTA SH3BGRL SH3BGRL3 SHMT1 SHMT2 SKP1 SLC25A1 SLC25A11 SLC25A13 SLC25A3 SLC25A4 SLC25A5 SLC25A6 SLC4A1 SLIRP SMARCB1 SMC3 SMDT1 SMOC2 SND1 SNRNP200 SNRNP70 SNRPB SNRPD3 SNRPE SNRPF SNRPG SOD2 SORD SP3 SPAG9 SPOCK1 SPR SPRYD4 SQOR SRP14 SRRT SRSF1 SRSF10 SRSF3 SRSF7 SRSF9 SSB SSBP1 SSR4 STOML2 SUB1 SUCLA2 SUCLG2 SUMF2 SUPV3L1 TACC2 TAGLN TAGLN2 TAGLN3 TALDO1 TARDBP TCEAL4 TCERG1 TF TFAM TFF3 TFG TG TGOLN2 THYN1 TIMM17B TIMM44 TIMM50 TIMM8A TIMP1 TINAGL1 TK2 TKT TMED7 TMEM126A TMEM248 TMEM256 TMEM65 TMLHE TMT1A TMX4 TNC TNPO1 TNPO2 TOLLIP TOM1 TOMM22 TOMM70 TPD52 TPI1 TPM4 TPO TPP1 TPT1 TRA2B TRAP1 TRAPPC3 TRIM28 TST TTR TUBA1A TUBA1B TUBB TUBB2A TUBB3 TUBB4B TUBG1 TUFM TXNDC5 TXNL1 TXNRD1 TXNRD2 U2AF2 UAP1L1 UBA1 UBA2 UBA52 UBE2L5 UCHL1 UNG UQCC2 UQCR10 UQCRB UQCRC1 UQCRC2 UQCRFS1 UQCRH UQCRQ USP5 VAMP2 VARS1 VCP VDAC1 VDAC2 VGF VIM VPS35 VTN VWA1 WARS1 WDR1 XRCC5 XRCC6 YAP1 YARS1 YARS2 YBX1 YWHAB YWHAE YWHAG YWHAQ YWHAZ

Column: ijms-21-06289-s001.xlsx-Table_S8-Unnamed_10
Caption: Click here for additional data file
Genes (383): A1CF AARS1 ACBD3 ACIN1 ACO2 ACP5 ACTB ACTC1 ACTN1 ACTN4 ACTR2 ACTR3 ADARB2 AHSA1 AKR7A2 ALB ALDOA ALDOC ANXA1 ANXA2 ANXA3 ANXA5 ANXA6 APCS APEX1 APOA1 APRT ARF3 ARF4 ARHGDIA ARPC3 ATP5F1A ATP5F1B ATP5F1C ATP6V1A ATP6V1B2 ATP6V1E1 ATP6V1G1 ATP6V1H BLVRB BPGM BPI C3 C4B C4BPA C5 C9 CA1 CA2 CALCA CALD1 CALM1 CALR CANX CAP1 CAPG CAPN2 CAPNS1 CAPZA1 CAPZB CAT CCDC138 CCDC144A CCDC66 CCT8 CDC27 CDC42 CFAP206 CFL1 CKB CLIC1 CLIC6 CLTA CLU CNDP2 COL6A1 COL6A2 COL6A3 COX6B1 COX6C CP CS CST3 CSTB CTPS1 CTSB CTSD CTSG CTSZ CXCL17 CYB5B CYB5R3 DBI DDT DDX17 DEFA1 DOCK3 DYNLRB2 EEF1A1 EEF1G EEF2 EFHD2 EIF4A1 EIF5A ENO1 ERO1A F13A1 FABP5 FBN1 FDPS FERMT3 FES FGA FGB FGG FKBP10 FKBP1A FKBP3 FKBP4 FLI1 FLNA FN1 FSCN1 FTH1 FTL G6PD GANAB GAPDH GDI2 GFAP GLUD1 GNAI2 GNB2 GNS GOLGA6L7 GPI GPX1 GSN GSTP1 GUSB H2AC12 H2AZ2 H2BC11 H2BC12 H3-3A H4C1 HADHB HBA1 HBB HBD HBG2 HK1 HLA-A HLA-B HLA-DRA HLA-DRB1 HLA-DRB5 HMGB1 HNRNPA1 HNRNPA2B1 HNRNPA3 HNRNPC HNRNPD HNRNPH1 HNRNPH3 HNRNPK HNRNPL HNRNPM HNRNPR HNRNPU HP HPX HSP90AA1 HSP90AB1 HSP90B1 HSPA1A HSPA5 HSPA8 HSPA9 HSPB1 HSPD1 HSPE1 HSPH1 HUWE1 IARS1 IDH2 IQGAP1 JCHAIN KCTD12 KPNB1 KRT18 LCN2 LCP1 LDHA LDHB LGALS1 LGALS3BP LTF LUM LYZ MDH1 MDH2 MLXIP MMP9 MPO MSN MTA2 MTPN MUC6 MVP MYH9 MYL12B MYL6 NANS NAP1L1 NARS1 NIBAN2 NME1 NONO NPM1 NUDT13 NUF2 ORM1 ORM2 OXR1 OXSM P4HB PABPC3 PDIA3 PDIA6 PEBP1 PFN1 PGAM1 PGK1 PGM1 PGRMC1 PHB1 PHGDH PKM PLCB1 PLG PML PNP POSTN PPBP PPIA PPIB PPP2R1A PRDX1 PRDX2 PRDX3 PRDX5 PRDX6 PRKCSH PRTN3 PSAP PSMA1 PSMA7 PSMB7 PSMC1 PSMD2 PSMD3 PSME1 PTBP1 PTMS RAB10 RAB35 RAB3D RAB7A RAC2 RACK1 RAN RANBP6 RBM3 RBM8A RBMX RCN1 RGS10 RNASE3 RNH1 RPL10 RPL10A RPL13 RPL15 RPL17 RPL19 RPL30 RPL31 RPL38 RPL4 RPL6 RPL7 RPLP0 RPLP1 RPLP2 RPS10 RPS12 RPS14 RPS15A RPS18 RPS19 RPS2 RPS20 RPS24 RPS25 RPS28 RPS3 RPS3A RPS4X RPS6 RPS7 RPS8 RPS9 RPSA S100A11 S100A4 S100A6 S100A8 S100A9 SAA1 SDHB SERBP1 SERPINA1 SERPINA3 SERPINC1 SERPIND1 SERPINH1 SFPQ SGTA SH3BGRL3 SLC25A5 SLC4A1 SND1 SNRPD3 SOD2 SRSF1 SRSF3 SSB SSR4 TAGLN TAGLN2 TALDO1 TF TG TGFBI TGM2 TKT TLN1 TMEM161A TNC TPI1 TPM4 TPT1 TRAP1 TRAPPC3 TTR TUBA1A TUBA1B TUBB TUBB4B TUFM TXNDC5 TYMP UBA1 UBA52 UGDH UQCRB UQCRH VASP VCL VCP VDAC1 VIM VTN WARS1 WDR1 XRCC6 YARS1 YBX1 YWHAB YWHAG YWHAQ YWHAZ
